Source: Rummagene, which extracts columns of genes from supplementary tables. Genes are given as human symbols even where the study used another organism, and not in the table's order.

Genes (5): CD4 CD68 CD69 CD8A ITGAE
Column: Table1.docx-0-Antibody

Paper: PMC12719432
